Gene lists read by software from the paper's tables and supplementary files (Rummagene). Names were converted to human gene symbols, whatever the organism studied; row order is not kept.

Genes (110): MYH10, PHAX, TNN, STK38, PSMD8, PSMD2, DOCK9, WIPI1, ATP5F1B, RFC1, QSER1, KRT81, NUMB, CCT8, AHNAK, RPL13A, SLAIN2, LMNA, CDK1, RGS12, TXLNA, PA2G4, TLN1, COPB1, SNAP29, RAC2, WIPI2, FLNA, PTPN23, DCP1B, CCT7, HBS1L, HNRNPUL2, TUFM, NOP2, SLC25A5, MCCC1, SNX6, CRK, KRT34, SYNE2, MRTFB, SPAG9, SNRPN, PIP4K2A, RGPD1, GPS1, MCM7, SAP30BP, RPL21, TFRC, RNASEH2B, STAM2, VPS13B, ANKHD1, KRT17, RPL13, CCT6B, VCL, USP10, WAC, KRT84, VRK2, MAP1B, CCNK, FHOD1, AMY1A, SMC1A, ELP4, TCP1, SYNRG, CD44, FASN, AKAP9, CCNB2, ETF1, ARHGAP12, CDK17, MYO7A, RFC4, PXN, BLK, STAT2, PC, NSF, PIP4K2C, DNAH7, CIAPIN1, HLTF, CDK3, GSDME, CDK11B, INPP5F, CCNB1, SSB, FAM91A1, STIP1, GABPA, PLRG1, EPRS1, ATP1A1, CYLD, STEEP1, XRN2, CDK2, YKT6, KRT86, JUP, SHANK2, DDX39B
Column: mmc2.xlsx-CDK1_labelled_Proteins-Unnamed_11
Caption: Supplemental Table S2

Genes (1252): GLYR1, SPECC1L, PHB1, AFF4, SYNPO, TRAP1, VDAC2, GTF3C2, MELTF, RPL14, RPS6, MCM7, ATF1, SRSF7, SGPL1, RPL19, DDX39B, MTPAP, EPB41L2, MCM4, KRT77, S100A14, NUP88, H1-10, BLMH, BAZ1A, PKM, ASPH, LRRC8A, PITPNB, RBM14, ZC3H14, CSNK2A1, SNRNP200, CFL2, SLTM, RFC2, LSM14B, PLXNB2, CACNA2D1, CCDC59, EZR, MTA1, KRT18, PPA1, H2BC12, LMNA, PURA, PDCD11, RPL18A, WBP11, MAGED2, EIF2S1, LGALS8, DDX17, AP2S1, KPRP, SDAD1, TFB1M, EPRS1, NUP205, GNAI3, KARS1, SNRPA1, GNB1, MCM2, MPHOSPH8, MIF, HSP90B1, DNAJA2, ETHE1, MAGOH, MORC2, SYNCRIP, HSPA8, EIF5B, RPL22, YY1, VIM, RRP8, GTPBP1, ERCC3, IFI16, NR2C2, FKBP4, CGN, USP14, ANXA1, HNRNPUL2, RNMT, THY1, PSMC6, MYO18A, ADD1, KHDRBS1, RPS3A, PPP1R10, AIMP1, HSPG2, EIF3I, ACIN1, KRT75, NONO, RBM34, DDX56, ANXA11, BUD31, P4HA2, CBX3, KIFC1, EWSR1, RRP1B, LAMC1, UTP25, RPS28, APOBEC3C, CAV1, EIF6, RPL27, P4HB, SNRNP40, RPL36AL, HEATR1, UBA6, YWHAB, TJP1, U2SURP, TIGAR, PA2G4, RANBP1, PSME2, HSPA5, DDOST, RPS20, RPS8, TPM3, AP2M1, HNRNPF, H1-4, TRRAP, PNN, CABIN1, KANK3, RUVBL1, TUBA1C, RPS19BP1, EIF4A3, NEMF, HNRNPK, PUF60, RRM1, RPL5, MYO6, TGM1, COPG1, ZC3HAV1, HCFC1, PCBP2, AHCY, RPL26, RPL8, MAP4, NPM1, MDH2, ZNF326, LGALS1, DDX18, ATP5F1A, KPNA6, RPS5, PSMA4, DDX6, CSNK2B, EIF3B, ERH, MCM5, EXOSC9, G3BP2, PHB2, DNTTIP2, POLR1A, HP1BP3, PSMB5, PPIH, MTREX, ZMYND8, NUP214, UTP14A, PHF5A, CTR9, TRPS1, CSTF3, NUCLEOLIN, HNRNPA1, RPS21, NUP54, RPL27A, ARPC1B, KANK2, GTF3C4, SAFB, WTAP, CHD7, ABCF1, ZRANB2, RPL13A, SMC6, APOBEC3B, FHL2, RSBN1, EIF3D, CD2AP, PWP1, AHCTF1, PRPF19, MCM6, ILF3, ZYX, TRIP12, RPLP2, PPP1R9B, LASP1, MACROH2A1, HIRA, MCM3, SMC4, CHD4, ZC3H18, TSPYL5, GRWD1, SNRPN, NES, MYO1C, TWF1, CNBP, TUFM, GNAO1, SYNE2, PPP1CA, SAFB2, AZGP1, ASCC3, RPL32, CENPF, AP2A1, PRNP, IARS1, OLA1, PDIA6, RNF20, EIF2AK2, PSMD3, GPC4, ZC3H7A, HNRNPD, GTF3C5, NCBP2, LMO7, TEAD1, CEP170, NRM, CDCA8, PLRG1, H2AC21, FUS, PDIA3, CHAF1A, PES1, SMARCA1, FTSJ3, RCC1, GART, EEF1A1, PCNA, ORC5, KRT85, DHX30, KRT80, FUBP3, BOP1, RBMXL1, PABPC1, THOC2, GLG1, RPL23, FXR2, ITGB1, LSG1, DECR1, NOP2, MSN, PNO1, CEBPB, CORO1C, DNAJC10, NUDT21, DNAJA3, RBM39, EEF1D, RPL24, CAPZA2, TRMT1L, ACADVL, PABPC4, USO1, EXOSC10, SEC13, DCAF13, RPL6, MAX, CORO2A, PSMD6, NCAPG, HMGB1, HMGA2, COPE, PROCR, RPL4, CENPB, USP7, DNMT1, PSMD7, SSRP1, MOV10, ZFR, NUP133, FLG2, NCAPD2, NUP35, SRSF2, RPSA, PHLDB2, SFPQ, POLR2E, ARHGEF40, S100A8, CAPZB, PSMB1, ARPC4, NOP14, PBRM1, STRAP, HNRNPC, SUB1, CTCF, TRIM56, AURKB, PSMC2, MTA2, RPL12, CRNKL1, TRIM28, IAH1, MYH10, PCBP1, UPP1, XRCC5, ARHGAP31, TRA2B, CSTA, DPM1, KRT14, NUP93, IMP3, RRP9, OPA1, CSNK1A1, BCL2L2, GNB2, PTGES3, RRS1, MISP, SEC24C, CARS1, WDR75, RRP1, LACTB, RAE1, POLR1C, USP47, MTDH, PSMC3, KIF14, ACTA1, DAP3, MACROH2A2, NUP107, PDLIM4, BAZ1B, CKAP4, ATP6V1A, TFE3, SNRPD2, TGM3, RPLP1, SF3A3, TOP2A, CDC40, ATP5PO, MYO1B, UGGT1, POP7, NUP98, H1-0, ERLIN1, NARS1, LUZP1, FLNA, SNU13, PRPF8, TPX2, SLC25A3, EXOSC7, ACTB, SACK1H, GFPT1, MTCH2, GTF3C1, ORC3, HSPA4, RPA2, EEF1B2, NOL6, MDH1, EIF3M, SUPT16H, EIF4G1, WDR77, PPM1G, SSB, RFC4, NXF1, MAST4, RPL21, KIF4A, EIF3L, DPYSL2, FOSL2, MSH2, IMPDH2, TBL2, CCT6A, POLD1, KRT5, PIP5K1C, LRPPRC, SMC5, SRSF9, NOC2L, CCAR1, ELAVL1, AP2A2, DDX42, PRPF4, RPF2, BLVRB, PSMD14, TBCB, GEMIN4, PSMB4, RPL29, SEPTIN7, RPS14, DHX29, NHP2, NME2, DDX10, HMGA1, AP2B1, RPS29, PSMD4, ATP1A1, RBM15, EEF2, ABCE1, DDX1, ESF1, EDIL3, HADHB, TUBB6, UBN1, SMC1A, DHX9, TSN, KIF2A, ANXA7, ZNF512, DSG1, PLEC, FABP5, PFN2, CHD1, URB2, SEH1L, AHSG, WDR43, MAGEA4, DDX27, GNL2, TCF20, RAD17, SRPK2, LDHA, PRPF38A, FLOT2, CCT5, UTP3, LARS1, DNAJA1, NOL7, TEX10, ATP11A, RPS26, PRDX2, HNRNPA2B1, CMAS, DSC1, NCKAP1, ELOB, HNRNPL, CAPN2, CIT, RBM25, PDS5B, ACTR3, MRM1, DDX51, EXOSC2, RBM6, NUMA1, MAK16, UPF2, CSDE1, CYC1, HNRNPH2, NVL, PSPC1, RBM4, NACA, RPL15, ERP44, CDK1, LGALS3BP, AARS1, AGRN, TMPO, ADNP, RAB18, ARPC2, ZFHX3, TINAGL1, THOC6, PSMA5, KRT13, HNRNPA3, PPP2CB, DCD, NOL9, SNX6, HSPB1, ATAD2, GSR, EEF1E1, SPTAN1, SMARCC2, PSMD8, SNRPD3, SIAH1, PSMA2, GANAB, NOP58, PRKDC, RANBP2, YWHAZ, UBE2D3, CSRP2, RTCB, COL4A2, PDLIM7, FARSA, CFL1, ZNF384, CUL4A, HNRNPDL, RBM19, BCLAF1, METAP1, DIMT1, PSMC1, PRDX6, MAP1A, ZBTB11, PGK1, CCT7, PRPF3, RPS24, USP39, ILF2, SART1, PPIB, ACTN4, NOP56, PPIL1, DDX3X, PDCD6IP, GOLGA4, PSMD12, DSP, PSMB6, BYSL, ARF4, SMC2, DSG2, PSMD1, KRR1, PYCR1, EIF4A1, UTP18, FLNC, THOC5, ANXA2, DBN1, NSUN2, AHCYL1, XPC, RBM27, HSPH1, RPL28, CPSF6, KRT4, RAD21, UTP11, ACTR2, NUP85, FAM120A, RPL17, SF3B1, BANF1, RBM28, SMARCD2, FARSB, DIS3, NAP1L1, RPS18, RBM10, ATP5F1B, SNRPA, CORO1B, SF3B3, CBFB, SPTBN1, TSR1, WDR18, TOP1, AATF, IK, RPS10, NCCRP1, RPL36, TAF15, FHOD1, HNRNPH1, MAGEB2, SPRR1A, KRT78, SND1, DHX37, HDLBP, NFAT5, FAU, H2AZ1, P4HA1, PARP2, MAP1B, HSPBP1, PSMB8, LMNB1, KPLCE, TUBB, RPS11, HNRNPH3, WDR46, FN3KRP, WDR82, TLN2, SMARCA5, DKC1, MED23, RBM22, GNL3, EMD, DDX50, MPRIP, NOP16, RAB5C, SNRPE, RAC1, STOML2, TJP2, LIG3, JUP, SUN1, MDC1, HNRNPUL1, PSMB3, JUN, ARCN1, PGAM5, CAND1, EIF3F, STAU2, TFAM, USP36, PSMA3, SRSF6, ABLIM1, HSP90AB1, EIF5A, NIPSNAP1, ARHGEF2, RPS25, RRAS2, SF3A2, DNPEP, PELP1, GSPT1, XPO1, TGM2, EIF3A, BAG2, CAPNS1, PCID2, NPM3, FHL1, DDX31, PSMD13, FAM91A1, UHRF1, PPP1CB, RPS12, H2AC7, STAT3, FN1, MYBBP1A, KRT86, FXR1, SNX5, ZNF346, CTBP1, UBA1, SUPT6H, LYAR, LARP1, CDSN, PKP1, CSRP1, KAT7, TBCC, DYNLL1, FBXO22, SRPK1, MKI67, MAPK1, MECP2, PHF6, NOL11, PPP1R12A, RAB35, UBTF, CPSF2, C9, AHNAK, XPO5, SLC25A5, RPL23A, ATF2, POGZ, KTN1, EXOSC6, MYL12A, TXNDC5, PHGDH, ENO1, NF1, HNRNPM, TUBB3, CLUH, PPHLN1, PSMA6, PAICS, RPS2, IGF2BP2, TBL3, TAOK1, KRT34, SLC25A6, RPS19, NCAPG2, GATAD2B, NSA2, SLC25A13, TAGLN2, LANCL1, FBL, RPS13, NUDCD2, KPNA4, RPP30, MAP7D1, HNRNPR, PRMT1, POLDIP3, AFG3L2, CHAMP1, WDR5, ETF1, EIF2S2, MBNL1, RAB13, ZC3H13, UQCRC2, TYMS, KDM1A, PSMA7, WDR36, MYO5A, DHX15, PRKRA, TOE1, CHERP, CCT4, DRG1, MIOS, CEBPZ, BAZ2A, WDR12, CPSF7, NAT10, TLN1, MRTO4, MVP, DOT1L, KPNB1, GTF3C3, JRKL, CHTOP, VCP, TARDBP, XRCC6, EFHD2, POLR1E, SMARCE1, TNPO1, SMC3, RPL7A, PGAM1, ADAR, KIF5B, POLR2B, SNRPD1, RPLP0, CAD, MYL6, HDAC2, ALKBH4, DDX23, SMARCC1, SPRR2E, STAU1, NUP50, PHF14, RANGAP1, RPL35A, MAGT1, POLR1B, FLOT1, NUP37, KIF23, GLUD1, RUVBL2, RPL7L1, EFTUD2, CCT8, RBM12B, KRT17, ATP6V0D1, ISOC1, RACGAP1, HADHA, PHIP, PARK7, FBXO3, NASP, AAAS, ZG16B, GEMIN5, TUBB2A, BRIX1, MATR3, PURB, MSH3, CBX5, PSMD11, MSH6, MPHOSPH10, PWP2, MYO1D, TPR, SIN3A, UQCRC1, SERPINB3, NOC4L, RBM3, CSE1L, GSDMA, PALLD, CYFIP1, XRCC1, CNOT12, SERBP1, TP53BP1, TOP2B, DYNC1H1, CMSS1, STAG1, RCL1, VCL, EIF3C, CKAP5, AP3S1, RNH1, JMJD1C, RAN, DIDO1, CAPN1, TFCP2, CTPS1, CPSF3, CNN3, DARS1, RPL30, NUP153, ARG1, SIPA1, RPL37A, MAPRE1, TRIM25, SVIL, TWF2, TCP1, CDK9, NUP155, RPS4X, RPL38, SMCHD1, WARS2, TCOF1, RPS27L, POLR1G, UBE2L6, EIF3E, ZNF638, RCC2, POTEJ, SRRT, NUP160, SMARCA4, VARS1, RFC3, EML4, SLC3A2, KIF20A, SMU1, KRT7, DNAJC13, PIP, ACTN1, NEFL, WDR33, RPS7, SNX8, SAMHD1, HSPA9, IQGAP1, U2AF2, SUPT5H, PCMT1, SNRPB2, RSL1D1, CCT2, RNPS1, G3BP1, CASP14, DDX47, EIF3H, LANCL2, FLII, NCAPD3, ARHGDIA, SERPINH1, GTPBP4, YLPM1, CAMK2G, NMNAT1, CD44, TRA2A, RBM17, SMG8, ANLN, NIP7, EBNA1BP2, CBR1, NOC3L, EDC4, MAP4K4, PTBP1, LDHB, RPL3, ACTL6A, DST, ACOT9, COPA, CTNNB1, PSIP1, SF3B2, NKRF, PKP2, RPL18, RRM2B, RARS1, SPATS2, CPSF1, UPF1, ASF1A, DNM1L, TMEM33, SRP14, CSTF1, CNN2, KRT6B, DHRS2, HDAC10, TXNDC12, EXOSC4, SPATS2L, YTHDC1, SSBP1, USP10, EIF2B1, POLR2H, LRRC59, G6PD, H1-1, ISOC2, KRT33B, UTP6, BCAS2, UTP15, PPFIBP1, ZNF185, RPL10A, CCT3, SRSF1, YBX1, AQR, CSNK2A2, BLVRA, XAB2, EEF1G, RRP12, SART3, EXOSC5, UBR4, RBM42, RNF2, UTP20, CBX1, PSMD2, UBP1, TSLIG3A, SFN, PSMC5, CTNNA1, RFC1, RBBP4, CAPZA1, DDX21, YWHAH, LAS1L, KHSRP, RALY, HSP90AA1, DBT, KRT8, RPL35, TBCD, PPFIA1, SRRM2, RPRD1B, ALDOA, LIMA1, AIMP2, LMNB2, PFN1, YWHAG, HRNR, RFC5, SERPINB12, PSMA1, NCBP1, ZC3H11A, SUGP2, GNAI2, WDR1, ZC3H15, IPO7, PPP2R1A, RPA1, KRT6A, SRSF10, NIFK, BRD2, DDX5, RPS23, MT-CO2, YWHAQ, GDI2, FASN, KRT16, NSD2, CLTC, HNRNPU, U2AF1, DDX54, DHX57, IMP4, DLST, FIP1L1, GGCT, GAPDH, RRBP1, FCF1, TUBA1B, SNRNP70, RAI14, NGDN, CRKL, TIMM50, RPS3, PLEKHG3, CAP1, FLNB, SRP68, OGT, IPO5, DDX52, DDX24, ACLY, PLOD1, BMS1, CUX1, USP9X, H1-2, DHX16, GATAD2A, DDB1, SKP1, SUZ12, SNRPF, YWHAE, RHOC, RPS16, PIP4K2C, MYH9, HNRNPAB, GNAS, CAPRIN1, HNRNPA0, TRIM27, TUBB4B, SNW1, ALYREF, VDAC1, PRPF40A, PBK, BAX, SIPA1L1, RPS15A, RPL34, RECQL, POLRMT, SF3A1, GNG12, POLR2A, NOLC1, POP1, CD59, THRAP3, RPL31, PARP1, GNAI1, YES1, TMOD3, EIF2A, DNAJB4, ARPC5L, RPL11, SRSF3, GRSF1, ATP6V1B2, EXOSC1, RPA3, EIF2S3, CLIC1, RBMX, COPB1, PPP2R2A, KRT84, DCTN1, HUWE1, PIP4K2B, MIDEAS, CLIC4, JUND, THOC1, MTHFD1, HSPD1, CREB1, NEB, RPL13, H2BC11, RPN1, TSLIG3B, RPL7, PRPF6, RPL10, KPNA2, UGP2, CTSA, HDAC6, ATP5F1C, TRMT61B, DEK, AGO2, POLR2C, RPS9, SEC31A, CDC5L, BUB3, FBXO31, SLC25A10, ATAD3A
Column: mmc1.xlsx-Saint_analysis-Prey_Gene_Name
Caption: Supplemental Table S1

Paper: PMC8260872
